Paper: PMC9257341
Gene lists read by software from the paper's tables and supplementary files (Rummagene). Names were converted to human gene symbols, whatever the organism studied; row order is not kept.

Column: main.nxml--Target
Caption: we designed and optimized a 42-marker IMC panel for application on human decidual samples (**Table 2**)  Imaging mass cytometry antibody panelPan-KeratinCollagen IHLA-DREGF-RCD68CD11bCD4CD8αCD31CD73CD69Granzyme BCD66bKi-67CD3TIM3CD141NKG2ACD39CD1cFOXp3PD-1DC-SIGNIDOCD14CD204CD45ROD2-40CD56CD103CD38CD45RACD15Cleaved caspase-3CD163CD7CD45CD11cVimentinHLA-GαSMAΒcatenin
Genes (23): NT5E, PECAM1, CD38, FUT4, CD68, HAVCR2, IDO1, ITGAE, CD4, CD69, CD209, HLA-G, PDPN, NCAM1, THBD, CD14, ENTPD1, CD7, MSR1, KLRC1, CD163, PTPRC, CEACAM8
